Paper: PMC12699894 (part 2 of 2)
Source: Rummagene, which extracts columns of genes from supplementary tables. Genes are given as human symbols even where the study used another organism, and not in the table's order.

Column: 13059_2025_3889_MOESM2_ESM.xlsx-Table_S8-Unnamed_1
Genes (280): GPR20, TAPBPL, PNMA3, SPON2, DGKG, TLL2, NTNG1, HCN1, CCBE1, ASB4, DIO2, SNCA, NEURL1, CAMK1D, PCDH7, LHX6, CHGB, ASB2, ADGRL1, TRMT9B, RIN2, CYP2U1, LRRN3, NTRK2, RSPO2, CPXM2, GRK5, BMP5, NOL4L, GAS7, SPINK5, ENTREP2, DMBX1, GIMAP2, GABRE, PLAAT3, RBP1, NRK, ITGB6, GATA2, SH3PXD2A, ANKRD6, CHODL, LTBR, MGLL, AMPD3, CSGALNACT1, SH3GL2, ZNF469, NELL2, TBX22, MEGF11, CSMD1, JAKMIP3, PGM5, FYB2, CAV2, CDK5R2, DUSP15, UCN2, CARMIL3, TNC, TOGARAM2, TCIM, PRSS35, SUSD4, LONRF2, LRCH2, PLAGL1, GATA4, COL16A1, DIRAS3, ENC1, TNFAIP8, DIRAS1, FGF23, ZNF730, DTX1, ANGPT1, DNAI3, MEST, DYSF, SAMD3, RBPMS2, VGF, DEPP1, SORBS1, CMKLR1, AQP3, NRIP2, CD74, KIF26B, FAAH2, FAM20C, WIF1, SCUBE2, CALHM5, ADAMTS15, RIPOR3, CXCL11, CEBPD, COL9A1, LAMB3, PCSK5, DEPTOR, MTUS2, SPARC, KCNJ15, GLB1L3, FBLL1, TMEM200A, DAPP1, BHLHE41, ZFP92, ZNF704, THSD7A, TDRD15, BOC, EPAS1, PI15, PLA2G4A, LAMA4, ZFPM2, SULF1, MAOB, ANO1, SYT14, VEGFD, MANEAL, RELN, ST18, FOXI3, COL15A1, NRG1, CPED1, COBL, TMT1A, FAM167A, LGI3, EVX2, PRND, IQSEC3, CRB1, CHST2, TMEM144, DIPK1C, SERPINF1, COL7A1, MYEOV, WIPF3, GBP1, B4GALNT2, EPHA5, KCNT2, EPHA10, C3orf52, SELENBP1, GBP4, FOXA2, TBX2, CYTIP, KCNK1, TP53INP1, DOC2B, FRMD5, ANO3, SLPI, EXPH5, SETBP1, RXFP2, ABCA9, PCDH19, ODAD2, COL1A1, CD226, IRX4, RASSF9, NHSL2, ADGRE2, ROS1, IL15, SMAD3, ZNF425, ZNF750, STING1, SIDT1, KCNK15, TMEM132E, TLR4, LOXL1, RPS6KA2, A2M, DPYS, GRIK2, STX1B, PTPRE, GJB2, MTTP, TMEM45B, PLCH1, IDO1, SOWAHA, EFR3B, MYT1L, FGF1, PLA2R1, UNC13C, MYO3B, GALNT5, RIMS3, PABPC4L, RUNX2, PRKCA, CTNND2, CFAP44, MAL2, CPLX1, EHD3, TMEM45A, AP3B2, TOX, TENM4, RHOBTB3, UNC13A, LCNL1, COL6A6, TLR5, CNTN1, HLA-DRA, RGS4, FAM43A, DCN, ZMAT1, SPOCK1, RHOU, APOL4, COL6A1, STUM, OR10AC1, LRFN5, ZMIZ1, G0S2, AQP1, RERG, CAMKV, PNOC, PECAM1, ARHGEF10L, RGS7BP, EPHB2, CCDC92B, CASP4, CNMD, RRAGD, NPTX2, PTPRN, COL24A1, PTGDS, SMIM24, CPA4, GRIK5, WNT9A, LTBP1, TMEM71, JPH4, CYP1B1, SFTPC, TINAG, TNFRSF1B, PALM3, OR7C1, CA8, KCNMA1, NGEF, ENOX1, NNMT, CCDC177, PZP, PTGS2, GNAO1

Column: 13059_2025_3889_MOESM2_ESM.xlsx-Table_S9-Unnamed_3
Genes (144): ACTN4, DST, SEPTIN8, RTN1, TPM2, SNRNP70, ZNF226, MAN2C1, DBNDD1, CD200, ATP5F1C, TUSC3, FGFR1, MRPL55, SHC1, MPZL1, NSFL1C, PSAP, GPM6A, USP16, PUM1, ATP2B4, NUP42, EEF1AKMT2, ST7, TRA2B, MAP3K7, PHACTR3, CHD9, SRRM1, GABBR1, UBE2Q2, OSGEP, FIP1L1, RBM38, ARMC10, CELF2, POMGNT2, HNRNPC, PCDHGC3, TMEM134, ATF7IP, NFIC, CLTC, TPM1, CREM, LDLR, CAPZB, ATP2B1, TARBP1, MKNK1, ADGRG1, FAM221A, CERS5, OS9, LRRFIP1, PHACTR4, RBFOX2, ROBO1, NLGN3, JMJD1C, TAOK3, CYRIB, VCAN, RFX5, NOP58, UBE2J2, EIF4G1, INTS10, ANXA7, CADM2, ACSL3, ATG13, GTF2I, NCAM1, PPHLN1, PARP2, IFRD1, PCBP2, FERMT2, PRKACB, ILKAP, ZFYVE21, TPM3, GOLIM4, NEU1, PAAF1, MTHFD2, VPS29, ATP6V1H, SLC44A2, GOLGA2, SRRM2, PLCD1, SEC11A, ACHE, TFDP1, HNRNPH3, CIART, ACOT7, SCN2A, IP6K2, PSMB8, PORCN, RPL22L1, RTKN, USP5, ZCCHC17, EFNA1, DPP6, TPGS2, PDE4D, CLSTN1, CYTH2, MARK3, PDLIM2, CREB5, MTSS2, NDRG2, AHI1, PDLIM5, SERP2, RRAGB, BCHE, CADM1, SECISBP2L, ADD3, EGLN2, ANKRD12, HP1BP3, RNASET2, BSCL2, MXRA7, RCAN1, RPAIN, SNAPC2, RGN, GNAS, MFF, NRXN1, SPART, DPF2, RUBCN, DCTN2

Column: 13059_2025_3889_MOESM2_ESM.xlsx-Table_S10-Table_S10_List_of_curated_T_cell_gene_signatures_used_in_Fig_4D
Genes (12): SELL, KLF2, IL7R, BTG2, LEF1, ACTN1, CCR7, KLF3, TCF7, BTG1, TOB1, FOXP1

Column: 13059_2025_3889_MOESM2_ESM.xlsx-Table_S10-Unnamed_1
Genes (31): AHR, STAT1, JUN, CX3CR1, KLRG1, FAS, CD38, TBX21, ID3, CD69, STAT3, JUND, ID2, ZEB2, CD44, FGFBP2, KLRB1, PRDM1, FOS, NR4A2, RUNX3, FOSL2, KLRD1, NR4A1, JUNB, NKG7, FOSB, BATF, CD300A, HOPX, EOMES

Column: 13059_2025_3889_MOESM2_ESM.xlsx-Table_S10-Unnamed_2
Genes (10): BTLA, HAVCR2, VSIR, TIGIT, PDCD1, LAG3, ENTPD1, TOX, CTLA4, LAYN

Column: 13059_2025_3889_MOESM2_ESM.xlsx-Table_S10-Unnamed_3
Genes (56): SH2D2A, DUSP2, PLEK, PAG1, LAT, PLCG2, CALM2, CD3D, PPP3CC, S100A11, S100A4, FYN, CALM1, IRF4, DUSP10, PPP3CA, CD3G, DOK2, CSK, JUN, S100A13, DUSP4, CAST, FOS, PTPN7, BATF, S100A10, NR4A3, NFATC2, FOSL1, DUSP5, PTPRCAP, DUSP1, DOK1, PLCG1, LCK, FOSB, ZAP70, FOSL2, NFATC3, PTPN6, CD247, NFATC4, NFATC1, S100A6, NR4A2, PTPRC, PTPN11, JUNB, CALM3, PTPN4, PTPN2, NR4A1, JUND, PTPN22, CD3E

Column: 13059_2025_3889_MOESM2_ESM.xlsx-Table_S10-Unnamed_4
Genes (22): TNF, SERPINB1, GZMA, CTSA, CSTB, LAMP3, IFNG, SERPINB9, CTSB, CTSC, PRF1, CTSW, CTSD, CST3, SERPINB6, CAPN2, GZMB, GZMK, CST7, GNLY, GZMH, LAMP1

Column: 13059_2025_3889_MOESM2_ESM.xlsx-Table_S10-Unnamed_5
Genes (14): ADAM10, IL2RB, IL9R, ADAM8, METRNL, IL16, CD70, IL18RAP, IL32, IL10RA, IL21R, CSF1, IL17RA, IL2RG

Column: 13059_2025_3889_MOESM2_ESM.xlsx-Table_S10-Unnamed_6
Genes (16): CXCR4, CXCR3, XCL1, CCL4L1, CCL4, CCR5, CCL4L2, CXCR5, XCL2, CCR4, CXCL8, CXCR6, CCR7, CCL3, CCL5, CXCL13

Column: 13059_2025_3889_MOESM2_ESM.xlsx-Table_S10-Unnamed_7
Genes (5): TAB1, IFNA1, SESN2, IFNAR1, KLRK1

Column: 13059_2025_3889_MOESM2_ESM.xlsx-Table_S10-Unnamed_8
Genes (13): IZUMO1R, ITCH, RNF128, NRP1, NFATC2, NR4A1, DGKA, EGR3, NT5E, CBLB, EGR2, LAG3, TOB1

Column: 13059_2025_3889_MOESM2_ESM.xlsx-Table_S10-Unnamed_9
Genes (11): CHUK, IKBKB, NFKB2, IKBKG, RELA, REL, NFKBIZ, RELB, NFKB1, NFKBIA, NFKBIB

Column: 13059_2025_3889_MOESM2_ESM.xlsx-Table_S10-Unnamed_10; 13059_2025_3889_MOESM2_ESM.xlsx-Table_S13-Unnamed_8
Genes (163): CREBBP, GABARAPL1, TXN, DNAJB6, NUP210, PRDX2, PSMC6, TNRC6B, LAMTOR2, YWHAE, PTGES3, PSMD2, WDR45, MAP2K3, MDM4, HMGA1, CDKN2D, STAT3, MAPK1, PSMD13, HSP90AA1, RBBP4, BAG3, HSF1, VHL, PSMA6, PSMA7, GABARAPL2, PSMB2, TERF2IP, PSMB3, DYNLL2, TPR, GSTP1, ST13, ANAPC5, RPA2, LAMTOR5, UBE2D1, RBX1, CAMK2G, BAG1, CHMP2A, RHEB, CDK6, KDM6B, CCS, CHMP7, HSP90AB1, PSMA3, HSPA5, WIPI2, PSMC5, PSMA2, RPS6KA3, TNIK, VCP, ATR, DNAJB1, RPS27A, PSMB9, PSMD6, PSMC1, PSMB6, CDKN1A, CITED2, TXN2, EED, PSMA1, PSMD3, PRDX5, ATG3, UVRAG, UBE2D2, PSMD7, PSMC4, ATOX1, HSPA1A, CHMP4A, DNAJC2, CDC26, HSPA6, UBA52, PSMD8, ANAPC16, FKBP4, P4HB, PSME1, PRDX6, CAT, RANBP2, PSMD9, CYBA, HSBP1, CABIN1, NCF1, CCAR2, CXCL8, ATG14, BAG5, PSMB1, NFKB1, CDK4, UBB, ATG12, HIKESHI, PSMA5, GABARAP, PRDX3, ANAPC11, RPS19BP1, ATG5, HSPA8, RPA3, HSPA1B, CHMP3, RB1CC1, MINK1, TINF2, EHMT2, CHMP2B, TERF1, CYCS, RELA, ELOC, RPS6KA1, PSMA4, PSMB8, PSMD12, SOD1, TNRC6A, TNRC6C, UBC, MTMR14, FOS, EEF1A1, PSMF1, GPX1, JUN, ELOB, UBE2D3, MAP1LC3B, SEM1, PSMC3, EHMT1, LAMTOR1, DYNLL1, PSMD14, ATM, PSMB10, CDKN2C, TFDP2, MAPKAPK3, CEBPB, LAMTOR4, ATG4D, GSK3B, HSPA4, PSME2, PRDX1, ETS1, HSPH1, HIF1A

Column: 13059_2025_3889_MOESM2_ESM.xlsx-Table_S10-Unnamed_11
Genes (20): MAPK9, MAP4K1, MAPK3, MAPK8, MAPK1IP1L, MAP2K2, MAP2K1, MAP2K7, MAPK1, MAPK13, MAP3K5, MAPKAPK3, MAP4K5, MAP3K4, MAP3K7, MAPK10, MAPK11, MAP3K8, MAPK14, MAP2K3

Column: 13059_2025_3889_MOESM2_ESM.xlsx-Table_S10-Unnamed_12
Genes (14): ITGB7, ITGA4, SELPLG, ITGB2, S1PR1, SELL, ITGA1, ITGAM, ICAM3, ITGAE, ITGAL, ICAM2, VCAM1, ITGB1

Column: 13059_2025_3889_MOESM2_ESM.xlsx-Table_S10-Unnamed_13; 13059_2025_3889_MOESM2_ESM.xlsx-Table_S13-Unnamed_7
Genes (50): OAS2, IFNGR1, IRF7, JAK2, APOL2, IRF9, IFIT5, STAT2, IRF8, IFI44, IRF1, STAT1, BST2, GBP1, RIGI, IFIH1, APOL6, IFITM2, TRIM21, OAS1, OAS3, TRIM14, SOCS1, PARP14, IFITM3, IFITM1, MX1, IFI44L, IFI35, ISG15, JAK1, DDX60, TRIM22, IFI30, GBP2, IFIT2, PARP12, ISG20, GBP4, CMPK2, GBP5, GBP3, DDX60L, PARP10, IRF4, SOCS3, IFI6, APOL1, IFIT1, IFIT3

Column: 13059_2025_3889_MOESM2_ESM.xlsx-Table_S10-Unnamed_14
Genes (14): LAG3, PDCD1, TGFB1, ENTPD1, HAVCR2, CCR4, FOXP3, IKZF4, TIGIT, ICOS, CTLA4, IL10RA, IL2RA, IKZF2

Column: 13059_2025_3889_MOESM2_ESM.xlsx-Table_S10-Unnamed_15
Genes (14): TNFRSF9, ICOS, TNFRSF4, TNFRSF25, CD2, CD48, TNFRSF1B, TNFRSF18, CD28, CD40LG, CD84, CD44, CD27, SLAMF1

Column: 13059_2025_3889_MOESM2_ESM.xlsx-Table_S10-Unnamed_16; 13059_2025_3889_MOESM2_ESM.xlsx-Table_S13-Unnamed_3
Genes (9): HLA-DRA, HLA-DPA1, HLA-DPB1, HLA-DRB4, HLA-DRB3, HLA-DQB1, HLA-DRB1, HLA-DRB5, HLA-DQA1

Column: 13059_2025_3889_MOESM2_ESM.xlsx-Table_S10-Unnamed_17; 13059_2025_3889_MOESM2_ESM.xlsx-Table_S13-Unnamed_9
Genes (91): ATP6V0B, ATP6V0E2, ATP5PB, NDUFS5, ATP5F1A, COX7C, COXFA4, SURF1, ATP5PD, NDUFV2, ATP6AP1, ATP5MC3, NDUFAF3, NDUFAF8, ATP5MJ, COX8A, ATP5MC2, COX6B1, NDUFC2, NDUFAF4, NDUFS3, NDUFB4, COX4I1, NDUFS6, ATP5PF, COX7B, TCIRG1, UQCRC1, NDUFS7, SDHB, NDUFB2, COX5B, COX7A2, ATP5F1D, ATP6V0E1, ATP8B2, COX17, ATP5PO, ATP6V0D1, NDUFB7, NDUFA6, NDUFS2, ATP5F1C, ATP1B3, NDUFB8, NDUFA3, ATP2A3, CYC1, NDUFS8, NDUFA11, NDUFA2, UQCRB, ATP5F1E, NDUFA5, COX5A, NDUFA12, NDUFAB1, COX16, NDUFC1, ATP6V1G1, ATP6V1D, ATP5MC1, ATP6AP2, ATP5IF1, ATP6V0C, NDUFB11, ATP5MF, NDUFB10, UQCRH, ATP5F1B, ATP5MK, NDUFB3, ATP5MG, NDUFA1, NDUFA10, UQCRQ, ATP2B1, ATP6V1F, NDUFV1, NDUFB9, ATP2B4, NDUFA13, COX6C, UQCRC2, NDUFB6, SDHA, SURF4, ATP8B4, UQCRFS1, ATP5ME, COX6A1

Column: 13059_2025_3889_MOESM2_ESM.xlsx-Table_S10-Unnamed_18; 13059_2025_3889_MOESM2_ESM.xlsx-Table_S13-Unnamed_10
Genes (18): GAPDH, PFKFB3, LDHB, ENO1, PGK1, SLC2A3, ALDOA, LDHA, TPI1, PKM, IDH2, ADH5, PGAM1, GYG1, GPI, MDH1, SLC2A8, MDH2

Column: 13059_2025_3889_MOESM2_ESM.xlsx-Table_S10-Unnamed_19; 13059_2025_3889_MOESM2_ESM.xlsx-Table_S13-Unnamed_11
Genes (14): DECR1, HSD17B10, ACAA1, ACSL5, ALDH9A1, SCP2, SLC27A2, ALDH16A1, ECH1, ACADVL, ACADM, ECHS1, PEX16, HADHA

Column: 13059_2025_3889_MOESM2_ESM.xlsx-Table_S10-Unnamed_20; 13059_2025_3889_MOESM2_ESM.xlsx-Table_S13-Unnamed_13
Genes (8): BIN1, BID, CASP8, CASP3, BCL2L11, BAK1, BIN2, BAX

Column: 13059_2025_3889_MOESM2_ESM.xlsx-Table_S10-Unnamed_21; 13059_2025_3889_MOESM2_ESM.xlsx-Table_S13-Unnamed_14
Genes (6): BAG3, BCL2L1, BAG4, BCL11B, BIRC3, GADD45B

Column: 13059_2025_3889_MOESM2_ESM.xlsx-Table_S11-Unnamed_4
Genes (34): NT5C3A, PABPC1, SRSF7, MAGED2, DOCK10, CCND3, HLA-DQB1, RPP30, ISG20, TMEM9B, HNRNPH3, PTPRC, SRSF3, FCRL6, CPNE1, IL10RA, MRTFA, RPS24, ATP6V0B, GPR108, TATDN1, ITGAE, NCOR1, PHC3, CIRBP, CELF2, UGP2, NGLY1, LTAP1, IDI1, AP2M1, NUCB2, RIPOR2, ERP29

Column: 13059_2025_3889_MOESM2_ESM.xlsx-Table_S12-Unnamed_4
Genes (46): EWSR1, PUF60, DGLUCY, RBM5, NEMF, CIAO2A, PTPRC, ITGA4, PSMA4, SRSF11, CRBN, CCND3, ANAPC5, CFLAR, CPNE1, STRAP, DCP1A, ARIH2, ZNF207, EIF4H, MBNL1, TMC6, HNRNPC, ANAPC16, MATR3, RPA2, CCNDBP1, CAST, NELFCD, AUP1, FYN, PHC3, SARAF, CIRBP, ARHGEF3, CLK1, RSRC2, DDX39A, ULK3, ADRM1, RIPOR2, PARP8, IRF9, SRSF7, AHNAK, CLK3

Column: 13059_2025_3889_MOESM2_ESM.xlsx-Table_S13-Table_S13_List_of_curated_macrophage_gene_signatures_used_in_Fig_6C
Genes (16): IDO1, IRF1, IL1A, TNF, IRF5, CXCL11, CCL5, CXCL9, KYNU, CXCL10, CD40, IL1B, CCR7, IL23A, CD86, IL6

Column: 13059_2025_3889_MOESM2_ESM.xlsx-Table_S13-Unnamed_1
Genes (34): TGFB3, CCL4, TNFSF8, CCL13, EGF, VEGFA, CTSA, CTSB, IRF4, CCL17, CTSD, CCL22, FN1, TGFB1, MMP19, MSR1, CCL18, VEGFD, VEGFB, VTCN1, CD276, TNFSF12, CCL20, CTSC, WNT7B, FASLG, MMP9, CLEC7A, IL4R, TGFB2, VEGFC, MMP14, LYVE1, CCL24

Column: 13059_2025_3889_MOESM2_ESM.xlsx-Table_S13-Unnamed_4
Genes (56): S100A9, C5AR1, CKLF, CXCL13, IL38, CCL17, ITGA1, CCL11, TREM1, CCL4, IL1B, IFNG, CX3CL1, ITGAM, CXCL2, PDE4B, CCL13, SYK, CXCR1, CXADR, CCL21, PLA2G1B, PRKCA, FCGR2A, ITGB2, ITGA9, NCKAP1L, VAV1, TGFB2, S100A8, GBF1, XCL1, CCL22, CSF3R, PF4, CCL24, CXCL6, SLC37A4, LGALS3, CCL25, CCL1, CCL5, CCL3L3, FCER1G, CCL2, VAV3, EDN3, CXCL3, SPP1, IL17B, CCL19, CXCR2, PREX1, CCL20, IL1RN, CXCL10

Column: 13059_2025_3889_MOESM2_ESM.xlsx-Table_S13-Unnamed_5
Genes (9): CTSZ, CTSS, RGCC, ADAM8, ADAM17, ADAMDEC1, CTSB, CTSC, ADAM10

Column: 13059_2025_3889_MOESM2_ESM.xlsx-Table_S13-Unnamed_6
Genes (25): EZH2, PTK2, JAG2, SPP1, VEGFA, FGFR1, STC1, JAG1, CD44, HEY1, VAV2, ITGAV, NOTCH1, MMP9, FYN, PDGFA, TNFAIP6, CXCR4, TYMP, VCAN, CCND2, EDN1, FGF18, CCNE1, E2F3

Column: 13059_2025_3889_MOESM2_ESM.xlsx-Table_S13-Unnamed_12
Genes (15): EGLN3, BNIP3, P4HA2, P4HA1, ANKRD37, NDRG1, KCTD11, PFKFB3, ADM, LOX, ALDOA, FAM162A, SLC2A1, BNIP3L, PDK1

Column: 13059_2025_3889_MOESM2_ESM.xlsx-Table_S14-Unnamed_3
Genes (415): COQ2, FCGR2A, TRAM1, SEPTIN2, TXNL1, ANKRD10, ZEB2, CCND3, NFKBID, ADPGK, EPB41L2, SPPL2A, GK, CASP1, FLOT1, ENTPD1, MFNG, MPV17, JMJD1C, RTF2, BRMS1, KLF6, GLA, DDX3X, VTA1, WSB1, PPP1R7, SMIM29, TPRKB, GNAS, GPR108, EIF6, RASSF4, ADRM1, MTCH1, RSRC2, PLSCR1, PSMA1, SRSF11, RBM39, SRSF3, VPS29, ZNF207, PICALM, USP53, PNISR, IRF9, PTP4A2, ZNF655, COMMD4, PSMF1, OTULINL, ADAM28, SRSF10, PTGS1, CD58, CLEC7A, FCAR, TM6SF1, FUS, PYCARD, TFG, LST1, EIF4G2, EIF2S2, ABI1, NFYC, HNRNPD, DDX39A, TBXAS1, LTA4H, MTSS1, NPM1, RAN, ST6GAL1, NFE2L2, SDHC, MIF4GD, SLC38A2, ERCC1, INPP5D, BECN1, ADGRG1, DAP3, SNX6, GOLGA7, TRAPPC3, PHC3, TYROBP, MTCH2, COPS3, CAP1, SLC1A3, PSMD13, GOLGB1, LIMS1, ANKRD12, CREM, TMEM176A, SEC13, HNRNPH1, AP1G2, EIF4B, ARL6IP4, MCL1, DRAM2, UBE2F, EPC1, BTF3L4, LILRA2, NR4A3, NEMF, FXR1, DNAJC4, AP3S1, ATP5MF, ATRAID, SPP1, FGR, SH3TC1, SRSF7, VKORC1, AZI2, CELF2, CFLAR, NPL, VSIG4, LILRB1, OSGEP, PHIP, ARAP1, RWDD1, DNMT1, NCOR1, CCT5, GPS1, EWSR1, LUC7L3, PLEKHB2, EIF5, TMEM9B, RSU1, USP15, PILRA, ABL2, CMTM7, MGST2, SP100, MTMR14, HNRNPC, UFC1, FAM32A, HSPA9, PTPN2, HSD17B4, CPM, PRRC2C, ABHD12, NOSIP, ACAA1, PTPMT1, MYD88, SDCCAG8, WIPI1, PABPC4, SLC25A19, GUSB, NT5C, LEPROTL1, CD55, HLA-DMA, CARD16, GABARAPL1, ELF1, HNRNPK, CANX, DDIT3, SRSF2, CTSL, SERBP1, AK6, USP16, MFF, CBX3, AKR1A1, RAB6A, CLK1, CD33, ILK, ATG7, CIITA, SCIMP, ALDOA, SIRPA, FRMD4A, ATP2B1, SLC25A39, REX1BD, CD47, RPS24, STAT3, NELFE, ACADVL, BNIP2, IFI44, HNRNPR, PCMT1, CCNH, TPD52L2, SPTLC2, DUSP6, NOP56, CHMP2A, SERPINF1, RBM8A, CSNK1A1, HPS1, NUMB, HNRNPF, CDC42SE1, GPNMB, NLRP3, AP2M1, SRSF5, HNRNPDL, SDCBP, PCBP2, SMIM7, HM13, RALY, SSBP1, ILF3, WARS1, IVNS1ABP, LAIR1, VPS28, CDK4, CDK5RAP3, PSMB8, MS4A7, DOCK10, RAB34, MED4, HNRNPM, ZFAND5, CIAO2A, MPZL1, PLAUR, CD163, MILR1, ARL5A, USP4, CD84, ERP29, OS9, EMC4, IST1, MIS18BP1, SGK1, DENND3, ALG13, USP3, CAMTA1, LILRB3, LILRB4, MEF2C, IFI6, TAOK3, HNRNPA2B1, P4HA1, COPS5, ITGB1BP1, CYRIB, DAGLB, NASP, DBNL, NUBP1, TREM1, WASHC3, SLC7A7, CPNE1, FIBP, ARID5A, YIF1B, AHSA1, PARL, SNRPN, LAMTOR5, CHCHD7, RBMX, SAT2, C1orf162, SUPT4H1, ARHGAP9, NRP1, MTDH, SUGT1, RNH1, NAA20, PPIG, CIRBP, BCAS2, AP1B1, ADAP2, SNRPB2, NEU1, BCL6, SLC11A1, KMT2E, MAN2C1, ELL2, AK2, TMEM70, BUB3, AUP1, CD164, APLP2, PRMT2, ADIPOR1, SIGLEC9, RSF1, ENY2, CNBP, SLC35F6, BAZ2B, STX11, SFPQ, CAPG, IFRD1, GLMP, EXOSC8, SURF4, COMMD3, EIF3I, PLK3, FYB1, GYPC, PFDN5, AKAP13, MLX, PHF11, RBPJ, EIF4A2, RNF181, AGTRAP, GIT2, LAT2, PRPF38B, RAP1B, MRPL21, PSMA3, OSM, STING1, PDPN, SERPINA1, BACC1, LY96, KTN1, SIGLEC10, RBM4, RGS10, CHURC1, OLR1, LTAP1, CNIH1, APEX1, CCNDBP1, CCNL1, CKLF, AMPD2, ATP5F1B, AKAP9, STRAP, N4BP2L2, PRPF40A, RPL22L1, THEMIS2, PDCD6, UQCRH, TCIRG1, UBA7, CD300A, TMEM14B, P2RX4, PPHLN1, RIOK3, EIF4H, YWHAB, ELOC, INSIG1, RIPK2, TNFRSF14, PTPRC, HCK, TMEM230, SAFB2, VDAC2, SARAF, TCF25, IDI1, BCKDK, EEF1D, SLC35B1, UBAC2, MKNK1, UBE2L3, PTGER4, RNF13, NAGK, TMEM208, HNRNPH3, HMGN3, GUK1, BRD2, BIN1

Column: 13059_2025_3889_MOESM2_ESM.xlsx-Table_S15-Unnamed_4
Genes (109): CELF2, ABL2, MTMR14, PRMT2, CLK1, BNIP2, CREM, CCND3, ATP2B1, PLSCR1, CD47, AMPD3, PLD1, SURF4, ADRM1, DENND5A, ZEB2, RALY, RPS24, PILRA, RSRC2, C1orf162, PABPC4, SRSF5, RBPJ, STRAP, SAT2, IFRD1, CCNDBP1, SFPQ, KMT2E, FGR, DNAJC2, CCL4L2, ZFAND5, JMJD1C, PTGS1, RIPK2, SERBP1, FNDC3A, HNRNPH3, PLAUR, RAB6A, MMP19, GLIPR2, EIF4A2, PLK3, EPB41L2, YPEL5, GPCPD1, RBM39, KLF6, SRSF7, PNISR, DENND4B, MFF, HLA-DQB1, AMPD2, CDK16, HNRNPC, SLC25A19, WSB1, RPL22L1, NR4A3, BID, CAST, PARL, IVNS1ABP, MACROH2A1, LST1, CKLF, SRSF3, GK, CIRBP, ABI1, SPP1, TMEM176A, RNH1, INSIG1, PABPC1, SLC38A2, PTPRC, SLC11A1, EIF5, RGS10, NABP1, HSD17B4, NGLY1, NFE2L2, PCBP2, UBAC2, APLP2, METTL26, ACSL3, CD300A, ELL2, MS4A7, SCNM1, HPS1, AHNAK, VMO1, TUT7, N4BP2L2, MEF2C, BCAT1, FMNL1, SEC13, LAIR1, DOK1

Column: 13059_2025_3889_MOESM2_ESM.xlsx-Table_S16-Unnamed_4
Genes (215): SAT1, RPS3, HLA-DQB1, FGD4, CYB561A3, TMX2, AFTPH, KLF6, PABPC1, RPS24, AVL9, HIKESHI, EWSR1, RNASE1, HMGN1, BNIP2, EPB41L2, RBPJ, CARD8, HSPH1, BLNK, ICAM1, CALCOCO2, TRA2B, VKORC1, HYPK, PTGS1, ETFA, CCL4L2, IFI16, EIF4A2, MACROH2A1, RPAIN, IMMT, TNFAIP3, FUS, MED4, HNRNPF, PPP1R10, NLRP3, TNFRSF12A, PLIN2, ACAA1, FMNL1, SLC29A1, IL1B, HSPD1, GLA, PABPC4, NCSTN, HNRNPC, LTBR, TIMM17A, PRR13, CD83, LPL, IVNS1ABP, CCDC59, HNRNPU, TYK2, CHCHD7, RBIS, SF3B1, HNRNPAB, SRSF3, ANXA2, VPS29, PDCD6, PDCD6IP, RTN4, NAGK, LEPROT, NT5C, DUSP6, HLA-DRB1, CRYZL1, RSRC2, NR4A3, THBS1, CPNE1, POLE4, FAM204A, CACYBP, PLAU, WASHC3, GMPR2, SLC37A2, HSPA8, CAPG, MRPL52, MMP19, ELF1, CHD4, SELENOP, AGTRAP, SPP1, STRAP, MOB4, AP2S1, ABI1, PRMT2, PPHLN1, SCAMP2, AK6, FNDC3A, GSTM4, ADAM9, RPS9, ITGB1BP1, GSTM3, FCER1G, RAB6A, CTSL, CCL4, SRSF10, STARD3NL, ITGAX, SAR1A, JAK1, WDR91, LST1, TCP1, CAST, LGALS9, EIF4E2, SLC15A3, NUDC, RNH1, IFI6, SARAF, HSPE1, GPAA1, CHTOP, AMPD2, SRSF7, MSL3, TAGAP, RGS10, NAA20, FOS, NABP1, GOLPH3, PEPD, CARD19, SAP30BP, FCGR2A, MS4A7, UBAC2, PLAUR, CIRBP, ACOT9, HLA-C, CD74, ITGAE, NFKBID, HERPUD1, SH3KBP1, COPA, UBE2A, NQO2, TAF1D, LMNA, GK, YPEL5, P4HA1, HNRNPH3, WARS1, PICALM, MYD88, DGKA, BAZ2B, OLR1, ELL2, ATF3, WTAP, VMO1, C1orf162, CTNNB1, LUZP1, GOLGA4, SCYL1, HNRNPDL, CTSB, NUMB, MFF, RIT1, NOP58, ZFAND2A, ZNF267, REEP4, CKLF, SLC44A2, HP1BP3, NCF1, GLIPR2, CLK1, FAM32A, DAP3, ARPC1B, FGR, IL6ST, KMT2E, RIPK2, DHPS, SLC11A1, NFATC1, CD55, GPX1, RIOK3, HSP90B1, ATP2B1, PUF60, SCNM1, CHKA, BID
